Gene lists read by software from the paper's tables and supplementary files (Rummagene). Names were converted to human gene symbols, whatever the organism studied; row order is not kept.

Genes (22): KRT18 VIL1 PTBP1 RPL9 C1QBP MYO1B LMO7 RPS16 RPL22 RPS3A ERH BCAR1 TPM1 RPLP2 NUCLEOLIN HNRNPM RPL13 RPL14 RPS20 FAU AMOT RPS7
Column: ppat.1013581.s008.xlsx-Fig_1B-Gene_names

Paper: PMC12533850
